Gene lists read by software from the paper's tables and supplementary files (Rummagene). Names were converted to human gene symbols, whatever the organism studied; row order is not kept.

Genes (7): RTEL1 AR TREX1 DKC1 PEPD TERT CTC1
Column: ijms-27-01518.nxml-Table_2-Unnamed_1

Paper: PMC12898428
